Gene lists read by software from the paper's tables and supplementary files (Rummagene). Names were converted to human gene symbols, whatever the organism studied; row order is not kept.

Genes (5): DNAJB6, DTD1, DCHS1, ZFPM2, MAML3
Column: tvst-13-5-13.nxml-Table_2-Gene

Genes (5): ECPAS, RPF2, TIAM1, AFF4, PRKACB
Column: tvst-13-5-13_s004.pdf-3-RPF2

Genes (9): PRKACB, ECPAS, CNTN3, AFF4, KLHL29, PDGFRL, RPF2, TIAM1, GDF9
Column: tvst-13-5-13_s004.pdf-6-ENSG00000235497

Genes (9): SLC7A2, CEP68, PRKACB, RAB1A, SHLD2, ECPAS, KLHL29, RPF2, AFF4
Column: tvst-13-5-13_s004.pdf-7--

Genes (7): ECPAS, RPF2, SLC7A2, KLHL29, AKAIN1, CEP68, RAB1A
Column: tvst-13-5-13_s004.pdf-9-CEP68

Genes (5): PTPN2, MUC16, CDHR3, ZFPM2, NAV2
Column: tvst-13-5-13_s005.pdf-9-HULC

Genes (6): MAML3, DTD1, LIMCH1, RWDD2B, ADAMTS17, UCHL1
Column: tvst-13-5-13_s005.pdf-10--

Genes (5): RPF2, PRKACB, SERGEF, EBPL, KPNA3
Column: tvst-13-5-13_s006.pdf-2-RPF2

Genes (5): PRKACB, PTPRT, KPNA3, SYNDIG1, RPF2
Column: tvst-13-5-13_s006.pdf-4--

Genes (6): PRKACB, XK, KPNA3, SLC7A2, PTPRT, RPF2
Column: tvst-13-5-13_s006.pdf-5-KPNA3

Genes (7): OR5V1, XK, PTPRT, TRANK1, KPNA3, SLC7A2, FAM89A
Column: tvst-13-5-13_s006.pdf-9--

Genes (7): SHLD2, TRANK1, SYNDIG1, RPF2, PTPRT, CAMK1D, OR11A1
Column: tvst-13-5-13_s006.pdf-10-VLDLR-AS1

Genes (6): DEF6, RELN, TFRC, DTD1, TAF3, MTPN
Column: tvst-13-5-13_s007.pdf-11-DTD1

Genes (6): PTPRT, MAPK14, DNAJB6, TSPAN8, GABBR2, MTPN
Column: tvst-13-5-13_s007.pdf-12--

Genes (5): GABBR2, DCHS1, TAF3, TSPAN8, NTM
Column: tvst-13-5-13_s007.pdf-15-YTHDC2

Genes (5): DTD1, CAB39L, GABBR2, SLC27A6, TSPAN8
Column: tvst-13-5-13_s007.pdf-17--

Genes (7): AP3S1, TSPAN8, PLXND1, NUP98, DNAJB6, SLC27A6, RELN
Column: tvst-13-5-13_s007.pdf-18-GABBR2

Genes (6): DCHS1, NUP98, DNAJB6, PLXND1, TSPAN8, SPATA13
Column: tvst-13-5-13_s007.pdf-20--

Genes (7): TSPAN8, UBE3D, RASGRF1, DNAJB6, NUP98, TFRC, AP3S1
Column: tvst-13-5-13_s007.pdf-21-LINC02267

Genes (7): SPATA13, TFRC, MAPK8, RPIA, COL19A1, DNAJB6, DTD1
Column: tvst-13-5-13_s007.pdf-22-AGT

Genes (5): CSMD1, CRTAC1, DNAJB6, FRMD4A, SPATA13
Column: tvst-13-5-13_s007.pdf-24-MTND5P10_MTCYBP22_MTND6P22

Genes (5): CACNA1B, TSPAN8, HS2ST1, DNAJB6, TSPAN14
Column: tvst-13-5-13_s007.pdf-25--

Genes (8): DNAJB6, DTD1, MYO1D, CAST, TSPAN8, HLA-A, PLXND1, MTPN
Column: tvst-13-5-13_s007.pdf-27-TSPAN8

Genes (7): MAPK1IP1L, MAML3, PARD3, TSPAN8, NUP98, ZNF462, TAF3
Column: tvst-13-5-13_s007.pdf-29-CRTAC1

Genes (6): DNAJB6, FRMD4A, FANCA, FAM174B, DCHS1, DTD1
Column: tvst-13-5-13_s007.pdf-31-MTND6P22

Genes (7): NUP98, MAPK1IP1L, CACNA1B, FOXP1, MTPN, ALKBH3, PLXND1
Column: tvst-13-5-13_s007.pdf-35-DAZL

Genes (6): PTPRO, FRMD4A, ANKFN1, DPYD, OXCT1, FKTN
Column: tvst-13-5-13_s007.pdf-42-LINC01267

Genes (5): TSPAN14, COL19A1, NUP98, SEC23B, FRMD4A
Column: tvst-13-5-13_s007.pdf-44--

Genes (5): ARMC8, SLIT3, RPF2, PRKACB, NRXN1
Column: tvst-13-5-13_s008.pdf-4--

Genes (5): PRKACB, NRXN1, ADAMTSL3, RASSF8, PSTPIP2
Column: tvst-13-5-13_s008.pdf-6-RASSF8

Genes (6): PDE1C, PRKACB, KCNA4, RASSF8, SLC1A1, NCALD
Column: tvst-13-5-13_s008.pdf-7-RASSF8

Genes (7): FAM89A, NRXN1, SLC1A1, MYOM2, CEP128, CDS1, SYBU
Column: tvst-13-5-13_s008.pdf-14-NKAIN2

Genes (5): NRXN1, CDS1, CAPN12, HLA-DQB1, FAM89A
Column: tvst-13-5-13_s008.pdf-15--

Genes (9): RPF2, NRXN1, CDH2, EVA1C, CDS1, FAM89A, NTM, ROBO2, MTPN
Column: tvst-13-5-13_s008.pdf-16--

Genes (8): FAM89A, CDS1, ROBO2, PTPRT, ARHGAP44, NRXN1, PRKD1, RPF2
Column: tvst-13-5-13_s008.pdf-17-LINC02741

Genes (8): SENP5, NRXN1, TBC1D8, ROBO2, CAMK1D, FAM89A, CCSER1, HLA-DQB1
Column: tvst-13-5-13_s008.pdf-19-ANK3

Genes (7): ROBO2, PTPRT, ARHGAP44, FAM89A, SERGEF, CEP128, ITGB3
Column: tvst-13-5-13_s008.pdf-20--

Genes (7): FAM89A, PTPRT, CEP128, NRXN1, RPF2, NTM, TBC1D8
Column: tvst-13-5-13_s008.pdf-21-CCSER1

Genes (9): TBC1D8, NRXN1, CCSER1, PTPRT, FAM89A, CEP128, DNA2, NKAIN2, MRAS
Column: tvst-13-5-13_s008.pdf-22-TBC1D8

Genes (9): ERI1, CDS1, SGCZ, PTPRT, NRXN1, ROBO2, NKAIN2, TBC1D5, MYOM2
Column: tvst-13-5-13_s008.pdf-24--

Genes (5): DCHS2, THSD7A, EIF4E3, C1QL1, KCNB2
Column: tvst-13-5-13_s009.pdf-2--

Genes (5): TENM2, PRKN, KCTD1, RIN3, THSD7A
Column: tvst-13-5-13_s009.pdf-6--

Genes (6): THSD7A, FBXW7, BNIP3L, GRIK2, PRKN, CCSER1
Column: tvst-13-5-13_s009.pdf-7--

Genes (6): CCSER1, ADGRB3, ROR2, THSD7A, LHFPL3, GRIK2
Column: tvst-13-5-13_s009.pdf-8-GRIK2

Paper: PMC11114613
